Paper: PMC8194261
Gene lists read by software from the paper's tables and supplementary files (Rummagene). Names were converted to human gene symbols, whatever the organism studied; row order is not kept.

Column: Table_3.xls-upstream_regul-Upstream_Regulator
Caption: Pathways, Toxicologic Functions, Diseases and Functions and Upstream Analysis from IPA are provided in **Supplementary Table 3**  Click here for additional data file
Genes (156): AIFM1 APOC3 APOL1 ATF6 ATG7 ATMIN ATP7B BAK1 BCKDK BCL6 BNIP3L CAB39L CASR CCND1 CCNK CD2 CD24 CD247 CD28 CD4 CD40 CD40LG CDC27 CDK12 CDK4 CDKN1A CDKN1B CDKN2A CHI3L1 CLCN5 CSF1 CSF2 CST5 CUL4B DEPTOR DTD1 E2F1 E2F3 E2F4 E2F6 EIF2AK4 EIF4E EIF4G1 EP400 ERBB2 ERCC6 ERN2 ESR1 EWSR1 FLT3LG FMN2 FOLR1 FOXM1 FOXO1 FOXO3 FOXP3 FUT7 FZR1 GABPB1 GATA3 GRN H1-6 HCFC1 HGF HMG20A HNF4A HOXD10 ID2 ID3 IL12A IL15 IL2 IL21 IL4 IL7 ITK JMJD6 KCNK2 KDM1A KDM3B KDM5A KDM5B KIT KLRD1 LAMA2 LCK LIN9 LONP1 LSP1 MIF MITF MMP3 MTA3 MYOD1 NEDD8 NFE2L2 NKX2-3 NLRP3 NMU NR4A1 NUPR1 PFDN2 PFDN5 PFDN6 PFN1 PHF12 PLK2 PTGER2 PTTG1 RABL6 RAG1 RARA RB1 RICTOR RNF31 RPS15 RUVBL1 SAFB SATB1 SET SH3GLB1 SH3TC2 SMARCB1 SMARCE1 SMYD1 SOX10 SPARC STK11 TBX2 TBX21 TCF12 TCF3 TCF4 TCOF1 TEAD2 TLE3 TNFRSF13B TNFSF13 TOB1 TP53 TRAP1 TRAT1 TRB TRIM37 TYROBP ULK4 USF1 USP1 VBP1 VCAM1 VDR YY1 ZBED6 ZBTB17 ZNF281 ZNF423
